Paper: PMC10827653
Source: Rummagene, which extracts columns of genes from supplementary tables. Genes are given as human symbols even where the study used another organism, and not in the table's order.

Column: 41380_2023_Article_2170.nxml-Table_2-GENE
Genes (5): NECTIN2 APOC1 CBLC APOE TOMM40

Column: 41380_2023_2170_MOESM1_ESM.docx-0-GENE
Genes (8): CLPTM1 BCAM BCL3 APOE NECTIN2 CBLC TOMM40 APOC1

Column: 41380_2023_2170_MOESM1_ESM.docx-3-Gene_ID
Genes (70): DCTN2 INHBE APOA1 COXFA4L2 APOC4 OPRD1 FETUB CDK4 ZNF35 METTL1 DDIT3 PVR DNAJB11 DSCAML1 SHMT2 MARK4 IGSF23 NECTIN2 TSPAN31 DTX3 GLI1 NEUROD4 APOA5 AVIL AGAP2 BCL3 KIF15 KLF9 R3HDM2 AHSG KHDRBS2 BCAM TCAIM ARHGAP9 CEP164 CLPTM1 KIF5A KIAA1143 TSFM PLK2 APOC3 CEACAM16 PHF14 EEF1AKMT3 MAMDC2 CYP27B1 B4GALNT1 ZPR1 INHBC TBCCD1 APOE CEACAM19 MYO15B APOA4 ARHGEF25 PPP1R37 LRIG3 PIP4K2C CBLC ATP23 TOMM40 ZNF197 SIK3 APOC1 CTDSP2 ZKSCAN7 MBD6 BUD13 STAC3 OS9

Column: 41380_2023_2170_MOESM1_ESM.docx-6-Locus
Genes (19): MME PTK2B CASS4 PICALM CD2AP ABCA7 FERMT2 MS4A6A CLU SORL1 EPHA1 CELF1 ANK3 BIN1 CR1 NCK2 SLC24A4 NME8 INPP5D
